Paper: PMC11628601
Source: Rummagene, which extracts columns of genes from supplementary tables. Genes are given as human symbols even where the study used another organism, and not in the table's order.

Column: 41416_2024_2891_MOESM1_ESM.docx-0-ANTIGEN
Genes (6): CD36, CD47, FUT4, ITGAM, PTPRC, SELL
